Paper: PMC3667836
Source: Rummagene, which extracts columns of genes from supplementary tables. Genes are given as human symbols even where the study used another organism, and not in the table's order.

Column: pone.0063941.s002.docx-0-Gene_symbol
Caption: TAF1, TAF15, and hnRNP_L (the detailed information of these hub proteins is shown in **Table S2**)  Hub proteins of the network of differential expressed proteins in PCa.(DOCX)  Click here for additional data file
Genes (7): DDX5, ERG, ETV4, HDAC1, PTEN, TAF1, TAF15

Column: pone.0063941.s001.doc-0-Gene_Symbol
Caption: Differentially Expressed Protein List Identified By 2D-DIGE.(DOC)  Click here for additional data file
Genes (57): ABHD14B, ACAT1, ACLY, ACP3, ACTC1, ACY1, ALB, ALDH7A1, APRT, C1QBP, CAPG, CCT2, CCT3, CKB, CPT2, DDX1, DDX5, DPYSL3, ECI1, EEF2, ERG, ETFB, ETV4, FGB, FH, GSTM2, GSTM3, GSTP1, HDAC1, HNRNPD, HNRNPL, HSPB1, IMPDH2, KRT15, LPP, MCCC2, MSN, MYL9, NDUFS2, NME1, NME2, PGAM1, PPA2, PTEN, PURA, PYCR1, PYGB, RBBP4, SERPINB5, SFPQ, TAF1, TAF15, TALDO1, TRAP1, TUFM, UQCRC2, VCL
